Paper: PMC11376248
Source: Rummagene, which extracts columns of genes from supplementary tables. Genes are given as human symbols even where the study used another organism, and not in the table's order.

Column: peerj-12-18037-s003.docx-0-Gene
Genes (5): IGF1R, HOMER3, NBEAL2, EML6, DOP1B
